Source: Rummagene, which extracts columns of genes from supplementary tables. Genes are given as human symbols even where the study used another organism, and not in the table's order.

Genes (6): C7, C2, C6, C5, C3, C4A
Column: pnas.2208795119.sd02.xlsx-DEG_cluster-Unnamed_15

Paper: PMC9436337
